Gene lists read by software from the paper's tables and supplementary files (Rummagene). Names were converted to human gene symbols, whatever the organism studied; row order is not kept.

Genes (54): AP2M1, ADISSP, INO80C, DAP3, PPP1R21, RSPH1, ANKLE2, MAZ, MRPL9, FOXK2, RXYLT1, KIF17, SARAF, MT1E, ECSIT, TALDO1, MICAL1, SECISBP2, POLK, FEZ2, FBXL5, RACK1, NDUFS1, SFTPA1, PACSIN3, SKA3, SH3RF1, STX12, PPP1CC, DDX21, PDLIM1, PSRC1, NAA25, MRPS7, TMEM126B, PRKRA, SSU72, JTB, MFF, RCBTB1, TEAD2, TSR1, EMID1, ANKIB1, MTMR2, USP28, PPP2R5A, AHCY, SPATA7, SPTLC1, TIRAP, ZDHHC11, C14orf93, POLR2C
Column: DataSheet1.docx-0-Parent_gene_name
Caption: Click here for additional data file

Genes (11): SFTPA1, SARAF, ZDHHC11, PRKRA, MTMR2, SKA3, WDR43, HLA-DRB1, MFF, PPP1CC, SKA1
Column: DataSheet1.docx-1-Parent_gene_name
Caption: Click here for additional data file

Paper: PMC10267823
